Paper: PMC8959434
Gene lists read by software from the paper's tables and supplementary files (Rummagene). Names were converted to human gene symbols, whatever the organism studied; row order is not kept.

Column: DataSheet1.docx-0-Gene
Caption: Click here for additional data file
Genes (33): CREBBP EP300 ESCO1 ESCO2 HAT1 HDAC1 HDAC10 HDAC11 HDAC2 HDAC3 HDAC4 HDAC5 HDAC6 HDAC7 HDAC8 HDAC9 HNF1A KAT2A KAT2B KAT5 KAT6A KAT6B KAT7 KAT8 LEF1 SIRT1 SIRT2 SIRT3 SIRT4 SIRT5 SIRT6 SIRT7 SLC16A10

Column: DataSheet1.docx-1-Gene
Caption: Click here for additional data file
Genes (5): HAT1 HDAC1 HDAC11 HDAC2 HDAC4

Column: DataSheet1.docx-2-Gene
Caption: Click here for additional data file
Genes (9): ESCO2 HAT1 HDAC1 HDAC11 HDAC2 HDAC4 HDAC6 KAT8 SIRT3
